Source: Rummagene, which extracts columns of genes from supplementary tables. Genes are given as human symbols even where the study used another organism, and not in the table's order.

Genes (10): RPS27L, RANGAP1, ACLY, FOXO3, CALM1, UPF2, SEC61A1, AP4E1, ATP6V1C1, ATP6V1A
Column: mmr-19-02-0974.nxml--Node1
Caption: hub genes were therefore designated as the key target genes of miR-542-3p in OS (**Table III**)  Top ten protein-protein interaction nodes according to STRINGOGDHATP6V1E1UPF1SEC61BAP4S1NOS3RPS23UBE2IAKT1

Genes (9): ATP6V1E1, OGDH, UBE2I, SEC61B, AP4S1, UPF1, NOS3, AKT1, RPS23
Column: mmr-19-02-0974.nxml--Node2

Paper: PMC6323234
